Paper: PMC7562901
Source: Rummagene, which extracts columns of genes from supplementary tables. Genes are given as human symbols even where the study used another organism, and not in the table's order.

Column: 41598_2020_Article_74491.nxml--Gene
Caption: did not induce significant alterations in mRNA expression of the cell-to-cell adhesion proteins (Table **1**)  mRNA expression of cell-to-cell adhesion proteins and eosinophil and mast cell markersCLDN1CLDN2CLDN3CLDN4OCLNZO1ZO2ZO3β-cateninE-cadherinDSC2DSG2PRG2TPSAB1
Genes (11): CLDN4 PRG2 CLDN1 TJP2 TJP3 DSC2 CLDN3 OCLN TPSAB1 DSG2 CLDN2
